Gene lists read by software from the paper's tables and supplementary files (Rummagene). Names were converted to human gene symbols, whatever the organism studied; row order is not kept.

Genes (11): ATP5PF, F10, F11, F12, F2, F3, F5, F7, F8, F9, PSMD1
Column: ijerph-18-10650.nxml--Scale
Caption: descriptive statistics for CAVE and for the first- and second-order factors are shown in **Table 6**  Descriptive statistics for the scalesCAVEF1F2F3F4F5F6F7F8F9F10F11F12Second order factorsS1S2S3

Paper: PMC8535759
